Paper: PMC9822106 (part 122 of 178)
Source: Rummagene, which extracts columns of genes from supplementary tables. Genes are given as human symbols even where the study used another organism, and not in the table's order.

Column: pcbi.1010761.s009.xlsx-Epi_GEMs-V5009
Genes (40): ABL2, TXNDC16, HES4, IL2RB, LPCAT1, NCAM1, STARD9, EDEM3, CA9, EPCIP, CXCL1, NEK4, GDPGP1, ZNF544, PDCD1, LCAT, UHRF2, FAM13A, C12orf42, CDH5, VILL, CCND2, H1-3, TCN2, DIAPH2, PTGIR, PLTP, ZNF776, ENO3, COL3A1, SLCO2A1, ST6GAL1, TBC1D24, FAM167B, LPAR2, PDE4A, COCH, TLNRD1, S100A13, HYAL2

Column: pcbi.1010761.s009.xlsx-Epi_GEMs-V5010
Genes (44): L3MBTL4, STK26, ICA1L, NEDD1, SGSH, HECA, CYGB, PPP1R21, MAPK8IP3, ZNF141, ALS2, USP10, ATP6V0A2, DHX58, CYB5R5, CPEB3, LILRA4, COL6A1, SHD, ANGPTL4, REM2, NUAK2, COL8A1, PRF1, CLMN, ZBTB34, KLF7, ZNF18, SGSM2, BST1, EMB, SH3BP2, CCL3, MT2A, ATXN2, PNPLA8, CTSK, CDKN3, DENND6A, ZNF76, ITGB2, BBS2, CHST2, DUS2

Column: pcbi.1010761.s009.xlsx-Epi_GEMs-V5011
Genes (43): MED17, NFE2L3, CENPF, FOXN2, ZNF484, CENPL, KIR2DL3, KREMEN2, PCDH12, H3-5, SMIM43, SCG5, ZNF383, TTC13, FBXO41, NDST2, HCAR3, RAB33B, CIDEB, SPAST, ST3GAL6, WDR44, CFH, PLEKHN1, CASS4, KDM1B, SIDT2, COL12A1, TBC1D25, KLRF1, PLAU, ATG7, SPARCL1, USP25, VMO1, CLDN10, C16orf54, TREM2, FCGR1A, CD302, SAA2, CD14, SPNS2

Column: pcbi.1010761.s009.xlsx-Epi_GEMs-V5012
Genes (45): FBN2, NEDD9, PDGFA, BCL9L, IFI27, KLHDC1, NFIB, ACKR3, CTSS, ORAI2, FAM13B, FBXO31, CUL9, MMP3, SRGAP2, TSHZ3, GATD3, IRF9, NICN1, CD74, FCHSD2, PMS1, USP51, AP1M1, QTMAN, DYRK1B, PLCXD1, OXNAD1, TUBA1B, PGM2L1, RPS27, APOBEC3D, MMP23B, CBLB, THBS4, PRKCB, ZNF557, NIPAL3, CWF19L1, RAP2C, CLEC11A, LYNX1, DNAH1, CACNB1, FAM174B

Column: pcbi.1010761.s009.xlsx-Epi_GEMs-V5013
Genes (39): ZNF80, ANKRD13A, ZNF169, FAM117B, NAP1L2, SH2D3C, OTUD7A, CEACAM1, R3HCC1L, ZNF14, CCDC80, ZNF891, SLF2, METRNL, RELL2, PLAT, JAKMIP2, CCR7, CEP78, ECM2, MTF1, FAM24B, LYL1, ZC3H18, TATDN2, ADGRF5, ULK3, PTPRG, ARMCX5, TCOF1, MAP3K8, FOS, ZNF611, SFMBT2, ZC3H10, GCNT1, SLAMF6, EIF5AL1, ARID3A

Column: pcbi.1010761.s009.xlsx-Epi_GEMs-V5014
Genes (39): L3MBTL3, VPS13B, TYMS, EP300, TCP11L2, CCDC142, ZNF780B, PM20D2, FCGR1A, CLCN6, ERMP1, KLHL3, ARHGAP11B, CCL20, CBX4, PIM2, KLRC1, TGM2, ABHD14A, MYL2, DNAJB4, SHC1, TRIM66, EGFL6, ATR, EPHB6, C5AR1, IGHMBP2, IGIP, CACNA2D3, ZNF518B, TMEM144, ATF1, ATXN7L2, IL22, KIR2DL1, RNASE6, SAMD3, SLFN11

Column: pcbi.1010761.s009.xlsx-Epi_GEMs-V5015
Genes (45): CCL19, TNFRSF9, SOAT1, PKIG, FCER2, PADI2, SOSTDC1, COL4A1, FCHO1, SP2, NAPEPLD, WWTR1, SLC2A3, GCNT1, DHRS3, PTGER4, CABLES2, TRAPPC5, LAMC1, PITPNM2, UGDH, GK, MCTP2, PXDN, SLC16A6, PIK3R3, KLRC1, ECM1, PLXNA3, ZNF518B, ZNF546, KRT17, RANBP10, ZKSCAN3, FKBP15, CCDC7, CERT1, RAB30, MAP1B, P2RY10, ATG9B, EPC2, IFNG, ZNF101, ESM1

Column: pcbi.1010761.s009.xlsx-Epi_GEMs-V5016
Genes (41): NOCT, CACNB1, MYEF2, LIM2, CD3G, PDGFRB, VCL, EIF2AK3, NELL2, IGFBP4, NRF1, SULT1A1, MRPL1, SLC5A3, APOD, RAB39B, COL18A1, STX3, FPR2, NHSL2, ZNF652, GTF2IRD2B, HSPB1, ZNF347, AMTN, ABTB3, PLEKHM1, CDADC1, MICB, MAGT1, GOLGA8B, TMEM191B, FLOT2, ARL17B, FAM13B, CISH, PARD6A, PGPEP1, TSHZ2, DISC1, AMPD3

Column: pcbi.1010761.s009.xlsx-Epi_GEMs-V5017
Genes (40): ARHGEF37, CACNB1, SWT1, SPINK6, ORAI2, ZNF256, GPR146, PLXNA3, RELCH, PROSER1, NR5A2, AKAP7, PMEPA1, TAGAP, PRKCE, ZNF296, PCOLCE2, SEZ6, KANK3, PDGFD, MAU2, ENPP4, KLRD1, RAMP3, FOS, ERMAP, NRL, FAM117B, DCAF15, ZNF692, DISC1, PTPRB, SYNE2, HIRA, SPINT2, HPS1, BNC2, ZNF420, ARSB, CD40

Column: pcbi.1010761.s009.xlsx-Epi_GEMs-V5018
Genes (41): SLC38A12, MCRIP2, CEACAM5, KREMEN2, PTGR3, ALPL, LGALS7B, ZNF117, IL1RAP, PLEK, OMD, C3, RCSD1, ZNF25, ANKRD52, DUS2, SPHK1, AOPEP, DDIT4, CAPS, SH3BGRL2, DRAM1, SLC16A7, KCTD7, SELENOP, ZNF236, NPTN, KCNJ2, ARL8B, PLCB2, MSI2, RNF144B, SAA2, PPM1D, CPEB4, DNASE1, ARHGAP26, RBSN, KLF9, CD59, IDNK

Column: pcbi.1010761.s009.xlsx-Epi_GEMs-V5019
Genes (45): RAD17, RETREG1, RAI14, WDR27, SPINK2, NME8, SNIP1, TNFRSF10D, CLCN6, FKBP4, GASK1B, MYO5A, PDE6B, CPNE7, MPZ, SYCE1L, SPON2, LTO1, CASD1, SBNO1, FBXW4, EEIG1, AMZ1, RABGEF1, CDKN1A, ARHGAP27, MUC4, EID2B, MEF2D, GCSAM, ORAI2, SNX30, CLEC4D, DRC12, YTHDC2, ASB7, AFF3, SYTL2, SYTL3, SAA2, SEC24A, RELT, PDGFRA, ZNF582, MAFK

Column: pcbi.1010761.s009.xlsx-Epi_GEMs-V5020
Genes (36): ZNF707, RBM41, ZNF554, ACTG2, APCDD1, ABI3, CA5B, RINL, SPIB, DCUN1D1, ZNF256, TTC22, GRB10, SGMS2, C11orf96, SLC7A11, CD160, RABGEF1, HMGB2, GREM1, ABL2, KYAT1, APOD, CFB, LDLRAD4, CMC1, ZNF385D, SERPINA1, CCL21, MR1, POLG, IL6R, BRAF, TM4SF1, P4HA1, OLFM2

Column: pcbi.1010761.s009.xlsx-Epi_GEMs-V5021
Genes (38): XYLT1, CDKN1A, TMEM158, ENC1, FAABTP, AKAP17A, ZNF333, DNAAF1, ASGR2, CYBRD1, PHF2, MT1F, ACTL8, MRPS24, TMOD1, IL6ST, RYBP, OCLN, ADAP1, LRRC69, SYNGAP1, DUSP18, ZNF410, SLC43A2, CLCN7, ACAA2, CYRIA, RPL23A, ZNF880, TGFBI, SIT1, DCAF16, THBD, RNASEL, CCDC3, NIBAN1, S1PR3, ZNF550

Column: pcbi.1010761.s009.xlsx-Epi_GEMs-V5022
Genes (40): OLFML3, ZNF551, SLC38A7, VSIG1, APOLD1, APBB1, ATF1, ZNF790, P4HA1, CD200R1, TBXAS1, TLE4, SGMS2, SGSM1, NIBAN1, ITGB8, ZNF559, CSAD, BACH2, SLX1A, ZNF275, FN1, HIRA, TMPRSS2, MYCT1, MBNL3, STMN3, SYT11, DDX60, GCNT4, ZNF445, PROSER1, PIK3C2A, CAPRIN2, TLR8, TRAPPC8, ZNF439, ZNF514, ZNFX1, SUZ12

Column: pcbi.1010761.s009.xlsx-Epi_GEMs-V5023
Genes (39): IRAG2, PROSER1, EPCIP, UBAP1L, DAGLB, TP53INP2, NUAK1, POLRMT, PDIK1L, SUPV3L1, IGFBP5, TNFRSF10A, ZNF792, SPRY1, MGA, ECM2, ACTA2, ZNF764, CRTC3, CSF3, MGLL, BORCS5, PRRX1, ZNF431, LRP1, KCNN4, SYNGAP1, NNMT, DHX37, CD96, WDSUB1, KLHL27, RBP7, LRFN1, ELF3, TRMO, ZNF879, VPS41, ARMC7

Column: pcbi.1010761.s009.xlsx-Epi_GEMs-V5024
Genes (39): PPM1L, ZNF398, BCL11A, KRT15, SETD1A, KLRD1, TFPI, OCEL1, SELP, POLD4, KRT6C, CLDN15, LRRC14, ZNF592, AKNA, ZFYVE26, GPX2, METTL8, RGCC, ERN1, NAAA, FEZ1, JCHAIN, KRT4, CREM, PRKCD, GTF2IRD2, LEMD3, RND1, ZCWPW1, DOT1L, QTGAL, ZRSR2, FAM184B, ITPRIPL1, MLKL, DNAJC27, GBP5, ZNF182

Column: pcbi.1010761.s009.xlsx-Epi_GEMs-V5025
Genes (39): SLC18B1, MGST1, SUMO4, LPAR5, UNK, FCHSD2, GRK3, ENPP4, APOBEC3D, RAD51B, STX11, SPARCL1, PRKCQ, HOXB2, BANK1, CYP2R1, TCFL5, METTL18, CDK10, SYNGR1, VPS52, IRAK3, FGL2, PRSS57, LOXL1, IKZF5, AGA, SLC7A11, ZNF689, MEI1, CCDC18, GM2A, ST3GAL1, APPL1, GNG4, NR2C1, RASSF4, RNF6, BEX4

Column: pcbi.1010761.s009.xlsx-Epi_GEMs-V5026
Genes (41): KLRK1, RAB4B, PRF1, SLC2A13, RGCC, MSC, KANSL1L, BASP1, MINDY1, PROB1, MMP13, TRIM59, CDAN1, LFNG, GZMA, SMIM1, RORA, TSPYL4, FSTL1, ANKDD1A, DRC8, GM2A, LGALS8, SLC16A4, NEK5, HACE1, FILIP1L, POLR2A, CEP126, NPC2, CAVIN2, CDK17, ZNF879, IKZF4, STAC3, TMEM143, MNMIP1, PTAFR, TESPA1, ACSM3, BCL2L14

Column: pcbi.1010761.s009.xlsx-Epi_GEMs-V5027
Genes (38): ZC3H6, ZNF302, CST7, CTDP1, CDKN2AIP, CDKN1A, ZNF414, ZCCHC18, CSF1R, FBLN1, APOL3, RUNX2, CAPS, TLR1, YPEL2, FAIM2, KDM4B, HEG1, ARHGEF11, MMP10, IGIP, RTKN2, TBC1D24, C19orf47, EGFL7, ENPP4, XYLT1, CDKAL1, GRAMD1B, PLTP, PTGS2, SKI, DHRS1, IFIT2, ZNF776, OAS3, HELZ2, SNX20

Column: pcbi.1010761.s009.xlsx-Epi_GEMs-V5028
Genes (39): TTC13, TMEM45A, GRAMD4, GPX2, UBE2C, TSHZ2, PDIK1L, INPP5A, TWIST2, LIPH, GAS1, LOXL2, RLN2, FNDC3B, MYLK, NCCRP1, ANXA1, H3C10, CPE, NFATC1, ZNF417, HAVCR2, FCER1A, TRIM5, APOBEC3G, ACYP2, GUCY1A1, TMEM71, CLIC3, FSTL1, NPAT, SMIM43, CCP110, NRL, SPIN2B, RUNX1T1, CHD8, SAMD9L, CLCN5

Column: pcbi.1010761.s009.xlsx-Epi_GEMs-V5029
Genes (44): EPB41L3, B3GNT7, FBXO33, SLC14A1, MAP3K7CL, ALDH2, LMTK3, KIR2DL1, MYO7A, VNN1, RAB1B, CD24, BKGD, USF1, CRLF3, TNIK, BEX2, RAMP2, CEBPA, CD22, ELK3, JAG2, ZNF234, APLN, PDE4A, PTBP2, MYB, MAPRE2, IER3, PANK4, ARMC5, TMEM131, CLDN14, CPNE8, ZNF426, PDZD4, HMG20A, DENND1C, ZNF461, POLM, TOGARAM1, SULF1, AP1AR, LIF

Column: pcbi.1010761.s009.xlsx-Epi_GEMs-V5030
Genes (44): DNMT3A, ST8SIA1, UNKL, SUPT3H, NR4A1, CSF2, CHRNA1, ZNF77, DNASE1, FOXP4, CYP3A5, TOR4A, LYG2, TBXAS1, CD101, CDKN2C, IRF9, HDIP1, CCDC3, ARHGEF15, TMEM45A, PLEKHB1, RAD1, AGER, IL36RN, CPEB2, VIPR2, TREM2, OGFRL1, MPV17L, FHOD1, PID1, PAPOLG, CCR5, GZMA, ACTA2, DTNBP1, ALKBH6, NCOA2, ZNF700, IFITM10, SLC6A6, MBNL3, ZNF526

Column: pcbi.1010761.s009.xlsx-Epi_GEMs-V5031
Genes (44): MICAL3, NFKB1, MCTP1, ARHGAP29, COLEC12, ZCWPW1, STRADB, CPAMD8, TDRD3, TXNDC16, DRC12, NEK5, ZNF317, FBXL17, THY1, IL13RA2, FAM3D, AEBP1, RNF214, LIG4, SERPINI1, GFOD1, NT5C3A, LRRC8D, CDC20, ZNF665, C2CD2L, NPIPA1, EIF5AL1, CFH, RBKS, TUBB2B, INTS15, AP1AR, TNF, GBA2, LHFPL6, APOOL, LRRC14, GSN, DZIP3, RPS27, PIM2, HSF4

Column: pcbi.1010761.s009.xlsx-Epi_GEMs-V5032
Genes (39): PROSER1, ITGB6, TPSAB1, LCORL, ENTPD4, CLEC2D, ST6GAL1, SFI1, SUGCT, ZGLP1, INPP5K, ZMYM3, ADGRL4, SERPINB13, GCNT1, CCN2, LOXL2, POC1B, VPS11, TMEM229B, SLC15A4, P2RX7, ST3GAL5, PLA2G2A, EREG, PRRT3, RASSF4, TBXAS1, TNFRSF10A, IL1R1, RCAN1, FBXO31, CLEC4A, PBX4, ZNF273, MAGIX, PRSS57, MFHAS1, PASK

Column: pcbi.1010761.s009.xlsx-Epi_GEMs-V5033
Genes (45): GPR35, MBD3, WDR73, COL6A2, ZNF775, ARL11, FRZB, ACTB, SARM1, COL18A1, IL6, PLEKHB1, MSRB1, CLDN11, LAG3, DUSP10, RAP1GAP2, F3, TUBB, SGSM2, FAM184B, ZNF75D, ZNF875, HACD1, FAM76B, VPS9D1, ST3GAL6, ARHGEF40, CLCN6, INPP5A, CLDN5, CRADD, GZMH, MAP3K14, ITGA1, RGS13, STYX, TM4SF1, PTGER4, TP53INP1, CA2, STK24, NFKBID, LRRC27, PITX1

Column: pcbi.1010761.s009.xlsx-Epi_GEMs-V5034
Genes (41): TMEM144, GGT1, NR4A2, PAK1, TMEM255B, PYROXD2, ZNF227, FRMD4A, TRIM39, FAM43A, SELENOO, SPRY1, GCH1, CCDC7, SIRPB1, ABRAXAS1, ZNF429, ZNF606, MLH3, TMEM71, ITM2C, WFDC1, GLE1, CWF19L1, CRTC1, AURKB, SLC17A5, LCAT, RAPGEF2, CBL, MAD2L1, TNFSF13B, TBX21, CCDC3, CFAP410, RLF, ZNF585A, MMP7, PHLPP2, RAPGEF3, OGG1

Column: pcbi.1010761.s009.xlsx-Epi_GEMs-V5035
Genes (41): CST6, PMS1, ZNF785, TRIM35, DHX38, ZNF350, ACOT4, RHCG, LIX1L, RAPGEF2, WDFY3, IRF5, TMTC1, NAGA, GZMB, MPZL3, RAB27B, RAB12, ADAT1, TRAPPC5, ZNF786, ZNF333, SERPINB7, SPTSSB, FEZ1, ODAD3, SLC25A20, CAPN12, LGR6, NOTCH3, BST1, NBPF19, SELE, MIGA2, TDRD7, TMEM158, CHIC1, GPS2, ANKDD1A, MAML3, MAPK14

Column: pcbi.1010761.s009.xlsx-Epi_GEMs-V5036
Genes (39): GAB2, ARRDC5, OLFML2A, KRT6A, ZFP14, PYROXD2, MYBL2, CSRP2, MUC4, RIPOR2, LEAP2, ETV2, ARL17B, TBC1D5, CARNMT1, ZNF551, CAMK2D, TRIQK, TBC1D24, VPS50, IL10, SH3YL1, FIZ1, SYTL3, SLC11A1, EBLN2, RFX7, IQSEC1, IL1RN, ZNF529, MICAL3, RPS6KA3, SAP30, SERAC1, CLIC3, CD79B, CAVIN2, CXCL3, CFB

Column: pcbi.1010761.s009.xlsx-Epi_GEMs-V5037
Genes (41): ZNF646, DUSP5, CCL23, CAMK1D, TUBB2B, TP53I11, IFFO1, ZFP30, ZNF441, KLRC4, ZNF25, NBEAL2, ARID3B, TMEM204, ASF1A, BPIFB1, PRKCD, TBX1, OXSR1, JADE2, ATP1B3, TAB3, PSTPIP2, COX18, PRG4, CAPRIN2, GCNT2, ENO3, SLC7A6, WDR89, TBXAS1, IL24, ABCA5, BEST1, TIRAP, KRT78, RAB13, SMIM5, BLNK, ANGEL2, TSGA10

Column: pcbi.1010761.s009.xlsx-Epi_GEMs-V5038
Genes (37): ZBTB18, CHFR, LPCAT1, CD93, FAM110A, ESR2, MCM9, DGLUCY, SORBS2, ACLY, CXCL6, MAN2B1, RAB11FIP4, ITGB4, DOCK11, ING1, SLC26A2, SPIN4, ACKR1, DTX3, AMT, MAP1B, ZNF134, IFITM3, KRT8, LOXL2, KLHL25, ARID2, FCHO1, SMAD9, ZNF169, RUNX3, ELMO2, TPD52, JADE1, RRM2, DPYSL2

Column: pcbi.1010761.s009.xlsx-Epi_GEMs-V5039
Genes (45): IL13RA2, AGO4, EML3, CEP290, SOD2, RPS6KA5, KRT23, TMEM267, MT1F, MAPDA, UBE2C, SERPINH1, EPG5, PHC1, ANKAR, NDOR1, VPS9D1, PRDX1, HDIP1, POLL, ANKZF1, SCYL3, KYNU, TLR4, FBXL17, RFX7, CLDND2, EMCN, FXYD1, FMO5, SLC24A4, USP32, DDX19A, ESM1, SNN, SNX22, TIPE2, PLTP, ITK, RBM34, PIP4P2, MMP17, ABCD4, KBTBD7, NPHP3

Column: pcbi.1010761.s009.xlsx-Epi_GEMs-V5040
Genes (43): BCL2L1, ZNF248, TRAPPC14, ZNF395, RAB27A, FGD4, IL24, CSTA, LIPH, APBB3, TNF, MMP2, LDB2, AEBP1, STN1, TMEM40, PIK3R1, CCN2, HSH2D, YPEL2, AGPAT3, STX11, MBOAT1, SMPDL3A, CD1D, IKBKB, BLTP3B, SLC25A20, CCR10, CD8A, TRIM46, KRT78, STAT5A, ARMCX3, TTC9, H1-0, SUPT3H, NBPF12, TRERF1, SAMD10, SYNM, CCR4, TNFRSF10D

Column: pcbi.1010761.s009.xlsx-Epi_GEMs-V5041
Genes (38): PYGO2, RASSF3, ZNF347, TMEM88, PFKFB4, KIF13B, PDS5B, B4GALT5, SLC14A1, FMO5, G0S2, SLC18B1, CR2, STARD9, BCL9L, ZBTB26, HERC6, DAPK1, ZC3H6, H1-4, HDAC9, ZNF419, H2AZ1, KRT16, SBNO1, PPM1M, C20orf204, ATP7A, TMEM143, TSPOAP1, IKZF3, TRANK1, SERPINE1, IL4I1, CEP120, TTC13, CXCL5, RTN1

Column: pcbi.1010761.s009.xlsx-Epi_GEMs-V5042
Genes (39): FBXO48, ZBED4, MX1, MTFP1, COL3A1, PTCH2, RIPK2, TAF3, JAKMIP2, ACACB, EGR2, DMAC2L, MAU2, HAS1, ZNF331, S100A16, SULF1, MALL, ZFHX3, FXYD1, TBC1D25, DCAF1, GPM6B, POC5, CXCR5, SLC7A5, CPEB2, DCP1A, TNS2, CD180, DDX10, TCF4, CLEC2D, PKIB, SCN1B, SPAG9, PIK3AP1, HS3ST1, CLEC16A

Column: pcbi.1010761.s009.xlsx-Epi_GEMs-V5043
Genes (41): BAMBI, ZBTB10, PLAAT2, PRSS57, L3MBTL3, TK2, HELB, SERPING1, PRICKLE4, CLEC11A, ZNF143, TGFBI, PCDH17, RUNX3, DNHD1, SLC31A2, MMP11, POLRMT, IFITM3, MLLT6, SYCE1L, CBFA2T3, HSPG2, VAV1, SOX9, EMILIN1, MRGPRF, CPSF2, CDH6, KCNK12, ZNF500, SUSD1, TTN, DICER1, MMP17, RFLNB, LCN2, KIF3A, ZBP1, LRRC27, CD8A

Column: pcbi.1010761.s009.xlsx-Epi_GEMs-V5044
Genes (38): ADAMTS1, CCL20, PPP2R5A, RASSF2, RBSN, ICOS, OAS2, SEMA6B, MVB12B, DGCR6, ATP6V0A2, VPS13C, FANK1, PRPF18, BTBD9, SNRNP48, SPSB2, HSPA1A, KDM6A, EMILIN2, HIC2, AP4B1, MDK, SLC2A3, ITGA4, SEMA3A, GPR15LG, POU3F1, NFIL3, TENT5C, KDM2B, TDRD7, ARPIN, CLDN15, ITGA2, BCL2A1, IDO1, CABLES2

Column: pcbi.1010761.s009.xlsx-Epi_GEMs-V5045
Genes (41): STK32C, XKR8, SLC35E2B, ZNF514, BORCS5, SBNO2, ZMYM3, FAM117A, KIDINS220, RABL2A, DAB2, DOP1A, ZNF682, ARHGAP27, PRCP, LYVE1, ZNF669, ZNF548, USP35, MAFK, CLEC4A, LUM, IKZF3, GAB3, FAM228B, TRPS1, TYW5, MS4A1, MYL1, RUNX3, MUC16, ENPP5, TOGARAM2, SOCS5, FKBP4, ANKDD1A, WNT10A, COL1A1, FAP, DBF4B, CCL20

Column: pcbi.1010761.s009.xlsx-Epi_GEMs-V5046
Genes (39): CCN5, PHF2, SLC35E2B, SLC30A4, PHLDA2, ERCC6L2, HACD1, BATF3, BORCS5, AKNA, DCAKD, ZNF77, NRF1, NOTCH2, ZNF528, ACP6, INPP4A, INPP5F, F8, LRIG1, CAMK1, DIPK2B, CC2D1A, F13A1, KANSL3, SOWAHD, MICB, EGR3, RSKR, CDK5R1, GNB4, GOLGA7B, POLR3A, CHRNA1, CD9, MT1H, ZNF675, POGK, KIAA1328

Column: pcbi.1010761.s009.xlsx-Epi_GEMs-V5047
Genes (41): HACD1, CEACAM1, CBFA2T2, CRABP2, PLEKHH2, ZNF182, ZNF862, FBXO28, LAT2, RFWD3, PRH1, ADGRE1, GPRIN3, TCF7, MSMB, LRFN1, CPNE5, WDR54, INPPL1, GCA, THADA, CATSPER2, ZNF80, ITGA1, ZCWPW1, SLC51A, MTG1, GAB1, PXK, CLDND2, BLOC1S3, IL12RB2, NMUR1, ZDHHC17, NR4A2, SLC43A1, OAF, IPO8, STAT2, SMIM43, ZNF280C

Column: pcbi.1010761.s009.xlsx-Epi_GEMs-V5048
Genes (44): PIGG, F2R, NCR3, CPNE7, ADGRG1, EGR2, RANGRF, AZGP1, RENBP, TACSTD2, ACTG2, NOXA1, PCNA, MCTP2, KLHL21, MAGIX, LYPD3, CCDC30, ZCCHC10, EDN1, LIMK1, GARRE1, KRT23, CREB5, GEM, PGLYRP2, CTSL, CNBD2, MYB, ABL2, TMEM158, JSRP1, SMKR1, ANPEP, ZHX3, ZNF775, FGD4, PIGM, PRSS23, TNRC6C, ZNF420, IGFBP6, CFP, GOLGA7B

Column: pcbi.1010761.s009.xlsx-Epi_GEMs-V5049
Genes (42): LEPR, IFIT2, MRPS31, RFX3, CCSAP, NCOA2, CPVL, HIP1R, BEX5, ECM2, FCMR, CCP110, PDLIM1, POLH, SIN3B, SLC40A1, TESPA1, MAP3K7CL, GAS1, GLUL, IVL, APOL3, AKR1B10, TGFBR3L, SERPINB5, CRIP2, PECAM1, CIPC, SAMD10, GSPT2, GBA2, PGLYRP2, RND1, LMO7, CFD, RHBDD1, PRELP, ZNF211, LYL1, SFT2D2, PIGB, OMA1

Column: pcbi.1010761.s009.xlsx-Epi_GEMs-V5050
Genes (41): ADAMTS2, GZMH, AGTPBP1, HOXD9, ZNF317, SCAMP4, TEPSIN, MEOX1, FCHSD1, H4C16, HIRA, GFOD1, IL33, RPP21, SPRR2D, SPIN4, RASGRP4, ZNF331, GPRASP1, AQP1, B3GALT4, KCTD2, HEXD, PTGDS, TNFAIP3, ARHGEF37, TMEM161B, PSTPIP2, LTBP4, ANKRD35, IDNK, BMAL1, BRSK1, CAPS, PCNA, CNBD2, CD1E, PUM1, IL11RA, SERPINA1, SOX18

Column: pcbi.1010761.s009.xlsx-Epi_GEMs-V5051
Genes (40): H1-3, DUSP5, ZNF689, STYX, GMFB, CD247, ADGRG3, FABP3, FAM8A1, HEMK1, ZBED2, IKZF4, TMPRSS11A, PPP1R3F, LILRA6, NCOR2, LSM14B, KLF12, MICB, CXorf38, POU5F2, KLRG1, CHST15, KRT6B, RBP5, KRT81, RUNDC1, CCDC7, RIPK3, COMP, HOXB3, NUP210, NACC2, ZNF790, AMIGO2, BAHD1, PTGIR, PLOD2, ZNF571, GALNT10

Column: pcbi.1010761.s009.xlsx-Epi_GEMs-V5052
Genes (40): SDC2, FBLN5, SMOX, TIGD7, ADTRP, GZMA, MXD1, TTC31, LRP3, KIAA1958, USP25, COG8, MRPL38, PLAT, CCDC102B, ABCD1, FAM193A, GMPR, TVP23C, PLA2G6, SPRR3, GGA3, SWAP70, MLYCD, GTF3C1, GPR171, NCR1, TMEM144, CCN5, LIMS2, PDZD4, PDE4A, DYRK2, DISC1, NPL, NBPF15, OTUD1, FBLN2, ADAM19, IL9R

Column: pcbi.1010761.s009.xlsx-Epi_GEMs-V5053
Genes (44): IGSF22, ARHGAP24, POU3F1, ADAT1, AK5, PTPRJ, SPIN4, TBC1D19, GPR34, PRMT7, GLIPR2, DST, OPRL1, HVCN1, CLEC4A, ATG16L2, TMEM86B, MAGIX, APOBEC3H, GNB5, GCC1, THY1, TRAF1, MYD88, MEPCE, TMTC1, SOCS3, RNASEL, CCR7, LYAR, NSUN6, PROB1, KIZ, SELENOO, ZNF230, DOP1A, CYB561D1, WBP1, MBOAT7, ARRDC5, XRCC4, ZSWIM4, FBXO42, PCLAF

Column: pcbi.1010761.s009.xlsx-Epi_GEMs-V5054
Genes (41): H3-5, FAM13A, ZNF7, PIP4P2, ADGRG3, CXCR2, PGBD4, TAB2, SCN1B, KDM2B, SNX10, TAFA2, COL4A2, F3, ZSWIM9, WDR76, PRMT9, MAD2L1, KLRG1, GRHL1, GPX2, ZNF597, NEU1, IL6R, DNHD1, LRG1, PDIK1L, FUOM, ZNF275, LGALS2, EBI3, CD7, GDPD1, EGR3, PHF7, ZNF569, MPHOSPH9, CCR7, NFATC2, TGM1, ADAMDEC1

Column: pcbi.1010761.s009.xlsx-Epi_GEMs-V5055
Genes (41): NOTCH4, NRF1, DIP2A, CAVIN2, IFITM10, PTGDR, LAMP3, TIMP3, ZDHHC7, ATP7A, SIRPA, GNL3L, CC2D1A, CDH11, TUBA1B, SYT5, ZC3H8, DMXL1, DUSP6, ZNF2, NADK, TRANK1, ADAMDEC1, ATP6V0A1, PKIG, TP53INP2, PLCXD1, NR4A3, KLK1, CLDN1, SPMIP8, KRT81, CENATAC, MARCO, CDKN3, TKTL1, CLDN5, HNMT, MAL, EPCIP, CUL9

Column: pcbi.1010761.s009.xlsx-Epi_GEMs-V5056
Genes (40): OSBPL5, RETREG1, QRICH1, EPS8, APBB1, NICN1, CYGB, TGFBRAP1, ZNF2, NTS, AQR, ATXN7L2, ZNF461, RAB21, INPPL1, KLF16, PLXND1, HDAC4, DCAF1, KRT75, TXK, BCKDHA, ASPHD2, SLF2, FZD10, SGMS2, P4HA1, ACSL6, COL9A3, DIO2, CYBRD1, RAD17, JAML, KIAA0232, NUAK1, DERL3, FAM228B, AGK, WDR89, UQCC5

Column: pcbi.1010761.s009.xlsx-Epi_GEMs-V5057
Genes (38): LY96, FKRP, TGFBRAP1, ZNF680, ACTB, ENTPD4, MCOLN2, VIPR2, AOPEP, ZNF184, ZDHHC1, ITM2A, MAP1LC3A, GPR15LG, MCM9, PATL2, MGA, CXCL2, D2HGDH, ZSCAN12, SCEL, TGM1, IPCEF1, KLRG1, CD28, CXCR5, COL11A1, GTF2IRD2, CRTC1, LRBA, GZMK, PROX1, CD7, CAMK1, SGSM2, PTGDR, TNRC18, MYB

Column: pcbi.1010761.s009.xlsx-Epi_GEMs-V5058
Genes (40): PLXDC1, CNST, PIEZO2, ZNF430, PLK1, FBLN7, ZNF467, PASK, TADA2B, IL17RA, FAM110A, RFLNB, CACNA1A, TESPA1, NBPF12, SEMA3A, ANXA3, COL10A1, CREB5, HPS3, TENT5A, AGAP9, PLCL1, ENTPD4, FAM43A, DKK1, APOBEC3A, DPY19L3, CAPS, TMEM255B, MED26, ZBTB49, ERMP1, RNF157, KLHDC1, H2AZ1, FILIP1L, FUT7, UCHL1, SOX18

Column: pcbi.1010761.s009.xlsx-Epi_GEMs-V5059
Genes (43): MYL5, TRIM66, PCSK5, FAM53B, CABLES2, RAF1, TRIQK, SIN3B, POLH, NSUN6, PITPNC1, DNAAF9, KANSL1, FBF1, STX3, SLC14A1, HMOX1, DMXL2, MAN2A2, AKR1C3, MYOM2, TNIK, ACADSB, MYO6, CYP27A1, BRD9, BLM, TREM2, PXK, GPR15LG, XYLT2, ETV3, PLCXD1, EID3, CXCL12, ZNF700, IL18RAP, NPPC, HACE1, SH2D3C, MAN1C1, ARK2C, GRK5

Column: pcbi.1010761.s009.xlsx-Epi_GEMs-V5060
Genes (41): NOTCH2, ITPRIP, RADX, ATP13A2, ZNF410, ZNF764, SLC1A7, PABIR3, LOXL1, TRPS1, RIC1, FGL2, SULT1A3, ANO6, TAF4, BKGD, NRL, ST3GAL5, FPR2, SHISAL2A, SLC31A2, CIC, ATXN7L2, LDLRAD4, THBD, NBN, SLC20A1, SAMD9, ZFR, ARHGEF3, STK26, LGALS2, RGS5, SYTL3, MGLL, SLC39A8, CES4A, LYZ, SELL, EFNA5, SLC16A13

Column: pcbi.1010761.s009.xlsx-Epi_GEMs-V5061
Genes (41): TM7SF2, APPL1, GOLGA8A, ATP1B1, DIP2A, IDNK, PMP22, ELMO2, ZNF563, VILL, ABI3BP, F8, TENT5C, PCOLCE2, NAIF1, CXCL13, ADAM19, MXRA8, KLRD1, RFESD, INPP4B, HACD1, CRTC1, NAAA, WDR59, CSNK2A2, EBF1, ZNF784, TRIM58, IL17RB, ICOS, VNN1, ZNF624, KIR2DL3, AKAP7, APOBEC3H, ZNF831, OAF, ITPR2, FDXACB1, ARPIN

Column: pcbi.1010761.s009.xlsx-Epi_GEMs-V5062
Genes (41): ASPM, ZNF668, SOX18, TRAF1, GRK5, GUCY1A1, SLCO4A1, FGFBP1, EPAS1, ZC2HC1C, CSF1R, SAXO6, WNT2, SLC25A45, CCDC126, PGAP6, CD93, LRRC37A2, COX4I2, TRIM5, NPAT, GNB4, LGALS3BP, RAB11FIP2, ITGA5, RASA4, SSBP2, HCFC2, SLC71A2, FAABTP, EPCIP, YPEL2, PROSER1, PIP4P2, RNPC3, LYPD2, MEF2D, GREM1, JADE1, CCL7, SPTBN1

Column: pcbi.1010761.s009.xlsx-Epi_GEMs-V5063
Genes (37): DYRK1A, LDLRAD4, SDR16C5, H2AC8, SCAMP4, LRRC37B, ARL4A, PARP15, RAP1GAP2, ARMC7, GREM1, NNMT, MEI1, CCDC102B, PBX2, CYP27A1, PIK3R3, SYK, MNMIP1, LMCD1, ZNF225, SESN1, CFL2, MT1E, ZNF689, KLRB1, MAGEH1, SPIN2B, IFT38, TRAPPC5, LMTK1, CSGALNACT1, JMY, ZMAT1, VAMP1, SLX4, MSMB

Column: pcbi.1010761.s009.xlsx-Epi_GEMs-V5064
Genes (43): OMD, KRT23, FAM184A, HACD1, KRABD5, MMRN2, ST8SIA1, PCSK1N, CISH, DUS2, FCHSD2, FCMR, PDGFRA, PTGER4, KREMEN2, USP32, NEIL2, SLC43A1, FCRL1, STMN3, CD40LG, TRAPPC8, RCAN2, FAP, HBEGF, TRIM11, TCAF2, CTSW, ICA1L, CDK5R1, ZNF548, ADAT2, FAM24B, PDE9A, CYGB, NREP, PDPN, MVD, ST3GAL6, SOCS3, KCNJ2, ZNF432, RUNX1

Column: pcbi.1010761.s009.xlsx-Epi_GEMs-V5065
Genes (41): FYCO1, ATOSB, GALNT10, KRT17, COL4A1, PROSER3, PYGL, MLC1, NIPBL, MTMR6, CPPED1, BBS9, CACNA2D3, WDFY3, LPAR5, C18orf32, MGST2, KLHL2, KLRD1, TUBGCP5, MICAL1, TMEM100, MCAM, LRCH3, PIK3R3, MPHOSPH9, CHST2, MRPL1, KCNG1, MAP3K3, ZDHHC7, UBR1, KRT13, PTGR3, ENPP2, DAB2, ELAPOR1, TAB3, METTL22, UCHL1, FBXO32

Column: pcbi.1010761.s009.xlsx-Epi_GEMs-V5066
Genes (38): MAPDA, CSGALNACT1, GAS1, ATG14, UTY, EPB42, RGPD5, CCDC159, S100B, CLMN, MFAP4, CIITA, SETBP1, LRRC17, ZNF829, CCR5, ABCC1, TIGIT, DUSP10, SERPINB9, USP7, ZNF417, COL12A1, ZNF304, VPS11, SLC25A53, LRP1, ZNF25, SNX29, CD244, IFIT5, MFSD8, CMTM8, NCOA7, IL1R2, KIAA1958, NUDT16, TOP3B

Column: pcbi.1010761.s009.xlsx-Epi_GEMs-V5067
Genes (42): SETDB2, ANTXR2, NOL12, PPP1R16B, GSAP, PMP22, SERPINE2, FICD, PAN3, GSTA1, GNLY, KAT2B, KYAT1, SIGLEC7, SEMA3A, CALHM6, ZNF512, LGALS7B, HIRA, OSGEPL1, ZNF880, DOCK11, ZNF570, GPRIN3, ULK3, RGS5, PI3, CAPN12, GRB10, CSF2RA, CST6, ZFP14, SAMD9L, HECTD4, CCDC174, NBPF9, TACSTD2, ZNF430, SESTD1, TAS2R4, H2AC20, GPR160

Column: pcbi.1010761.s009.xlsx-Epi_GEMs-V5068
Genes (39): WDR7, ATP13A2, PM20D2, GPR15LG, DERL3, THAP12, MARCO, CNNM2, CPQ, KLHL6, ATG2B, KRT1, ASXL2, INHBA, PTPRE, ITGAE, ZFYVE28, ZNF2, INPPL1, MOSPD2, MTG1, MDC1, MAN2A2, FOS, SERPINI1, TRIM21, ZNF568, CREBZF, SULT1A1, ATOSA, CRACR2A, BICD1, BCLAF3, MUC16, EPCIP, MED1, ATP10D, SNX18, GPD2

Column: pcbi.1010761.s009.xlsx-Epi_GEMs-V5069
Genes (35): TMEM62, AXL, AQR, CCL2, FHOD1, MT1M, ATP6V1E2, MDFIC, HOXB3, ATP9B, DHX58, TAFA2, S100A8, AKR1C3, MAN2A2, FCER1G, ZNF8, EEF1G, BTLA, TRIM21, PRPF39, SDC2, WDTC1, ADA2, MIOS, JHY, SPTBN1, HTRA1, PIK3R1, HERC5, AMY2B, HEXD, RCBTB1, PPM1F, BATF

Column: pcbi.1010761.s009.xlsx-Epi_GEMs-V5070
Genes (39): FBN1, CCL20, ISLR, SGMS1, NXF1, LRRC75A, KBTBD11, GALNT10, HSPBAP1, ADGRG3, BATF, ZNF211, MGST2, USP35, PRF1, FUCA1, TTC13, NEK5, CPEB4, ATP9B, UNC13D, HTRA3, PPP1R12B, CD3G, CA13, TMEM116, DCP1B, SERP2, NAIP, CERK, STAT5A, EOMES, TBC1D9, WWP2, KANSL1L, FBXO21, MMP13, ASGR1, GBP3

Column: pcbi.1010761.s009.xlsx-Epi_GEMs-V5071
Genes (38): DENND4B, MACIR, SAMD9L, UNC119, FKBP15, KIR3DL1, ZDHHC2, PCBP3, OAF, CD5, SAMD4B, TRAK2, CHCHD6, SIDT2, WNT5A, HELZ2, ZBTB39, SLC8A1, S100A11, CPT1A, SORT1, SHROOM1, TNC, TREM1, WDR59, MAN2A2, ZNF362, RHOB, TCEANC, IFITM10, SAP30, SAMD10, GPR171, BLOC1S6, CENPF, ZNF586, SLC11A1, RELL2

Column: pcbi.1010761.s009.xlsx-Epi_GEMs-V5072
Genes (36): GATA2, ATXN7, CENPL, TSPAN32, IL2RB, DNMT3A, DIAPH2, PYROXD2, PTCH2, CPAMD8, PIK3AP1, COG2, NEDD9, TTN, TMEM140, NOXA1, EHF, CD14, WDR27, PROCA1, GFI1, SLC36A1, ATAD2B, COLEC12, PHTF2, UPK1B, ARSB, FCGBP, H1-4, KCNK5, SLC4A7, RASSF6, HELLS, ITGA1, RNASEL, TFEC

Column: pcbi.1010761.s009.xlsx-Epi_GEMs-V5073
Genes (36): FASLG, COL1A2, TRIM35, RALGAPA2, STAT5B, ZZEF1, TMEM191B, PKIB, ZBTB25, MGST1, SFXN3, CPNE7, ZNF317, NXPE3, ZNF529, ZBED2, PAXIP1, PEAR1, CTSB, PLEKHM1, CXCL10, ASCL2, ADM5, ACP5, FBXO41, AMIGO2, ATF7IP2, RASA4, ZNF48, ZNF551, RUBCN, MYL1, ESM1, CAVIN2, PRIMPOL, FCRL6

Column: pcbi.1010761.s009.xlsx-Epi_GEMs-V5074
Genes (43): ICOSLG, STXBP6, GZMK, H6PD, S1PR2, OMA1, IL13RA2, MTMR10, SELP, ZNF385A, GTF3C1, EOMES, BEND7, CC2D1A, GGT1, RENBP, ZNF641, COXFA4L2, IL2, SPIN4, SYTL3, ZNF773, CCR6, TRIM73, AURKB, NPHP3, PKIG, TTN, MCTP1, ANKRD35, IL21R, ZNF528, S100A12, POLD4, HCAR2, ADCK1, ZFP30, AKAP10, NLRP12, NR2F1, MAP7D3, SMOX, EPS8L1

Column: pcbi.1010761.s009.xlsx-Epi_GEMs-V5075
Genes (40): CTSZ, CNOT10, GPR162, ZG16B, CLEC7A, EOMES, SLC30A1, FANCB, DES, LRRC69, KPNA5, MSR1, TNFRSF25, CES1, SENP3, SLC16A11, GGT5, FHOD1, MCTP2, CEP290, BRSK1, SLFN13, GMEB2, ZNF778, UTS2, OSBPL5, SPIN2B, ERMP1, GPNMB, CTSS, DTHD1, IRAG1, REC8, HMGB2, WDFY1, CCL13, TIMP1, PRR4, CD72, SOX9

Column: pcbi.1010761.s009.xlsx-Epi_GEMs-V5076
Genes (46): SOS2, CHKB, PYHIN1, DLL4, FBLN7, SERP2, FBXO48, ARSA, CDAN1, ICA1L, TANGO2, CCND1, HEMK1, BNC2, ARL5B, CD177, PHF12, KPNA2, BEX2, MPZL3, PDLIM3, CD9, COCH, STMN1, GNA13, MTMR4, BCL2L14, RASGEF1B, OLFML2A, GAS1, GATA3, RNASEK, BEND7, SPOCK2, IFNG, C19orf38, CYP4V2, NFAT5, MYL9, TNFRSF4, CEP162, FASLG, AK5, EPHA4, ADAMTS1, EFNA1

Column: pcbi.1010761.s009.xlsx-Epi_GEMs-V5077
Genes (38): PROSER1, ARSG, CD8A, HIRA, GXYLT1, RAD9A, CYB5D1, SF3A1, HOXB4, CABIN1, APOBEC3A, SEMA4F, CAMK4, FOXJ2, STAT4, NBPF20, PAFAH2, HGF, LAYN, UNC13D, FFAR2, TMEM86B, TK2, NOD2, LIG4, ASPHD2, NPW, CCL4L2, OSBPL7, LFNG, FGL2, MATN3, TNFSF13B, ABCC1, TACSTD2, MCM5, THBD, PGAP6

Column: pcbi.1010761.s009.xlsx-Epi_GEMs-V5078
Genes (41): IGFL2, WDR7, HDAC9, SAMD3, TIRAP, SLC60A2, ZNF701, KIF13B, CUL2, USP18, STK39, RSAD1, SLC22A15, MYH11, RIPOR2, ZBTB43, KRT6A, SAMSN1, ZNF699, SUPT3H, PLAAT2, ZMAT3, PAK1, ZNF461, LASP1NB, ZNF76, MAD2L1, POU2F1, GSPT2, RDH5, EPB41, AP4E1, ZNF200, RNASEL, VPS13A, SPSB2, AQP1, HMGB2, USP35, INPP5A, METTL8

Column: pcbi.1010761.s009.xlsx-Epi_GEMs-V5079
Genes (41): PLIN2, UBE2S, AMPD3, APOLD1, ZNF507, TSHZ3, SYNE3, PTGIR, ZNF707, CDK13, ZNF689, ZNRF1, LMTK3, RAB30, MICB, KCNE3, PPP2R2B, MSRB1, ZDHHC1, FRZB, ERMP1, KLRG1, RPL3, VMAC, ABCA2, FOXO1, TATDN2, BMPR2, OTUD3, IL10RA, ZNF234, KLRF1, ZNF692, CCNB1, BCAS3, SOD2, FLVCR1, SNX22, CWF19L1, TMEM140, CCR10

Column: pcbi.1010761.s009.xlsx-Epi_GEMs-V5080
Genes (41): ABTB3, ICOS, LIPE, EGFL7, GRB10, FYCO1, NRF1, WFDC2, TGM1, MT1F, ACBD4, INPP4B, HYCC2, PGAP3, GCC1, CXCL6, FBN2, SYNE3, ZBP1, C21orf91, INPP5K, MLH3, MB, NOD2, MATN2, AMTN, ZNF665, RDH11, MPRIP, TNFSF15, CACNA2D3, CX3CR1, MAP3K5, FLVCR1, SNAI3, TMEM158, KCNA3, CCDC142, S100A9, AARSD1, TNNT1

Column: pcbi.1010761.s009.xlsx-Epi_GEMs-V5081
Genes (42): BCOR, VPS13A, CD93, FGFBP3, ZNF155, RASSF6, TSPAN32, GPR15LG, S100Z, TRAT1, NOMO3, INPP5B, GIPR, JAKMIP2, GDF11, FBXO38, ABI3, FGFBP2, AQP3, A2ML1, ZBTB49, SOX2, FGD3, CAMK1, TRERF1, BBC3, SPRR2G, EML3, EXOC3, KLF7, JMJD6, FNIP2, IL1B, S100A7, MKI67, DGCR8, ABHD2, RBL1, CFB, ANKMY1, COX18, ALDH1A3

Column: pcbi.1010761.s009.xlsx-Epi_GEMs-V5082
Genes (43): PTGS1, INPPL1, RIPK2, SOSTDC1, RBP1, RHOBTB3, NOTCH3, ANKMY1, KPNA2, CXCL12, AFF3, SENP7, LIF, FRS3, TLR5, FBXO33, ZNF417, NBPF14, TBP, SMIM22, SPINT1, CAVIN2, RBP7, FAM8A1, SFI1, TPK1, RNF125, PADI2, PMEPA1, SLC7A7, SLC27A3, TNFRSF10D, TMEM156, CNFN, MLLT11, KLHL15, SMIM43, NUDT7, METTL3, NEK8, PAK1, ASPM, VPS13B

Column: pcbi.1010761.s009.xlsx-Epi_GEMs-V5083
Genes (38): CCDC126, LPIN2, FLVCR1, ZNF383, NRG1, SDCBP2, KIR2DL1, DOCK10, TIE1, HLX, RAB1B, SMIM1, FAS, ENC1, NCOR2, BASP1, PFN2, ARK2C, POLL, B3GALT4, POFUT4, MMP7, RND1, SLC2A1, ZNF557, ENG, VPS37B, PDE9A, DTHD1, ATOSB, HYPK, DPT, SOX18, ZNF91, ZNF222, ADGRL2, C5AR2, MTA2

Column: pcbi.1010761.s009.xlsx-Epi_GEMs-V5084
Genes (44): RALGAPB, NBPF10, AQP1, EOMES, GPCPD1, PID1, LUM, HERC3, LIPH, TPCN1, ASPHD2, BGN, STAB1, RNF125, SUSD1, GATA3, IL13RA1, TYROBP, POU3F1, ZNF701, RUNX2, SERAC1, CTSW, GXYLT1, H4C8, PPOX, ODAPH, ZNF764, LPIN2, RNF146, PRDM1, ACKR4, ZNF689, OLFML2B, CD300LF, SLF2, ANKDD1A, GNB4, SULT1C4, CRTAM, SNAI1, MID1IP1, KLRG1, TAMALIN

Column: pcbi.1010761.s009.xlsx-Epi_GEMs-V5085
Genes (40): ITFG2, MT1X, HAS1, SMIM8, ITGAX, MAGEH1, GPCPD1, STN1, CXCL11, SELENOP, SOD2, TTLL3, HERC6, ZNF76, AGTPBP1, ZNF318, ZBTB4, MMP9, DEPDC5, ADCK1, SENP6, GABPA, ZNF28, ZEB1, HIP1, LMCD1, TSPAN2, MMAA, THAP6, GMEB2, CR2, NEK8, CALHM2, ZMYM5, TOX, PAQR6, PCDH1, TMED8, TFF3, HK3

Column: pcbi.1010761.s009.xlsx-Epi_GEMs-V5086
Genes (45): FAM217B, TMEM176A, PLXNA3, TSC22D2, FBXO31, MACC1, CKAP2, C11orf96, CCL22, KCNE4, ODAD3, ZDHHC2, KLHL17, SNX30, ZNF564, BCL6, SERPINH1, ZNHIT6, AGR2, ARHGEF11, NREP, GTPBP2, AGAP2, LRRC37B, GPM6B, SEMA6A, NDOR1, ACSS1, CABLES2, HSPA1B, DENND3, TMX3, DSTYK, RAB31, RBL1, CISH, GBP3, KIF22, GPRC5A, SLC30A4, CBX7, APOLD1, TLR2, CLIC5, CEP120

Column: pcbi.1010761.s009.xlsx-Epi_GEMs-V5087
Genes (38): PAEP, GFI1, CARNMT1, THRA, TRABD2A, NPC1, MAN2A2, ANKAR, SLC36A1, DCAF16, CEBPD, FAM53B, ANPEP, SAA1, CBLB, SULT1B1, TMEM62, PTGER2, PKN2, DOCK11, ZBTB38, RGCC, EHMT1, CD9, LAMC2, STXBP6, RFX7, PGAP3, BFSP2, MAML3, VPS41, H2AC20, ECM1, GPR82, APOLD1, TMT1A, RHPN1, TSPAN5

Column: pcbi.1010761.s009.xlsx-Epi_GEMs-V5088
Genes (39): NPEPL1, ZNF775, YBEY, ARID4A, TSPAN7, KRT18, TOX, FAABTP, OTULINL, PIP, KLHDC1, IFNG, POLR2J2, ACTR3B, BCL9L, NAA30, ZNF611, MTA2, ZNF33A, DEPP1, LASP1NB, NOMO1, MED13L, TMEM245, FRMD4A, TIGIT, PHLPP2, REC8, TMOD1, CCP110, ZNF254, LIX1L, GJB6, TMEM191C, KIR3DL1, ARID3B, UBN2, MCAM, ZNF84

Column: pcbi.1010761.s009.xlsx-Epi_GEMs-V5089
Genes (38): AMMECR1, MAST3, PPP1R12C, DENND3, AXL, CPEB3, CASP10, RGS9, RAB29, TET3, KCNG1, HPS3, SERAC1, S100A8, MAP4K2, AGAP9, AHR, SEMA6A, ACSL4, ADH7, EPB41, PGGHG, SLC49A3, SNED1, CRCT1, CMPK2, KIAA1328, CABLES2, ZNF778, PRKCE, CDKN2A, ZNF461, SERPINB5, PTHLH, TNFSF15, TRAF1, AGAP2, ANKRD35
